Gene lists read by software from the paper's tables and supplementary files (Rummagene). Names were converted to human gene symbols, whatever the organism studied; row order is not kept.

Genes (1813): KNSTRN, COL28A1, DEPDC1, LRRC49, NUP210, GRK5, RPS29, AOC1, LARP1B, FRY, CARD16, CSTF3, VASH2, H3C8, KIF23, DBR1, EIF4EBP1, NR2F2, PDGFRB, ZNF84, H4C9, KMT5B, SCN3B, CLIC2, CENPE, NCAPD2, KMO, MYBL2, KNL1, DTWD1, ATP2C1, FLRT2, PINK1, NFATC4, NOS3, LMO2, WNT7B, EIF4E, LILRA6, RELN, EDNRB, PCDHGB4, KLHL23, BRIP1, SEC14L2, TBC1D31, TRIP13, KIF18B, NUSAP1, MCM5, USP22, KIF14, CDCA2, ZYG11A, HRCT1, ADCY9, LGI2, GIPC3, AGTRAP, DNAJC18, MUSTN1, IL16, HENMT1, ANTXR1, RFC2, NSD2, E2F1, TMC5, DENND2B, NAV3, RUNX1T1, MMACHC, WT1, CD96, ZFP2, PPP1R14A, LMNTD2, BMI1, PLEKHH2, TNK1, AKAP12, H2BC3, CCR1, PDGFRA, CYP2U1, B4GALNT4, KIF11, ITGB2, H2AC17, MAPK10, CGNL1, H2BC11, ENPP1, PRKG1, EFTUD2, UBL3, TRPV3, STON1, ZNF124, MOCOS, OLR1, KLRG2, CEP85, RSPO1, ACTA2, STARD9, MYLK, NOSTRIN, FCER1A, HELLS, DOK6, CLSPN, BNC2, GINS1, TAPBP, CSPG4, DAB2, C11orf58, CTIF, HOXD9, CHP2, ARMH4, LAMP3, SLAMF8, BST2, DMAC1, CDH6, TIGIT, LBH, LYPD5, OMD, ILK, TNS1, IQSEC1, ADAM22, CCDC125, AGPAT4, CIT, ITIH5, ZNF366, KLHL42, CNNM3, CLIP2, GPC3, ZMYND11, CCDC149, OSBPL1A, SPRY1, INSR, SEC63, CTSF, IL21R, LTBP3, IKZF2, PKD2, FGF14, HIF3A, SRPRB, CEP72, PCDHB5, ITGA5, DNAJB11, EPDR1, ROBO4, ROR2, TDO2, NFASC, CHN2, PITPNM1, NCAM1, ZNF583, LGALS9, TMEM237, APOLD1, FREM1, H1-5, FERMT3, TPPP3, TJP1, FANCA, FRRS1L, RNH1, RALGAPA1, RBM43, MBNL2, ZNF471, CRYZL1, RFC3, ANGPTL2, SLA2, SPTB, ESRP2, IGSF6, KCNG3, TMEM204, DOCK1, NPRL3, FLOT2, TIPIN, RENBP, ZDHHC18, CLMP, OTUB2, GSN, UFL1, EDIL3, HR, TMX4, MCM8, HSPA12A, H2BW2, LMO3, DTX3L, RASSF10, PIP5K1B, HSD17B11, WDHD1, RABEP1, ARHGEF9, RBPJ, ADGRG5, CDCA5, GPR135, PPP1CA, GPRIN1, ANKRA2, PHF19, RIMS3, ARHGEF19, ZKSCAN8, HEXIM1, TTK, H2BC21, NR5A2, TP73, ZHX3, CDC25C, WDR81, CRHBP, TRIM14, CCDC15, CKMT2, NOVA1, TICAM1, NOP58, RFC5, PAPPA, FRZB, SLC26A6, SACK1D, HLTF, PACC1, ZCCHC12, YIF1B, DUSP23, CCDC82, SOBP, ZCCHC14, PTBP3, LRRC17, GAB1, CALCOCO2, MYL2, NDN, TGIF2, TIE1, OAS3, SORBS3, ECE2, SEC22C, RBMS1, DEPP1, CTSO, ADAMTS1, DST, SPON2, BTD, MAP3K12, ADCYAP1R1, SERINC1, ANKDD1A, ADGRL3, CEP55, SLC68A1, LILRB4, IFIT3, STX1A, ZWINT, GUCY1A1, PABPC1L, SESN3, AP5B1, DUSP8, SAP18, TNRC18, PLD5, TMEM106C, ADAMTS10, PBK, PDE1C, MRPL35, NMT2, PRR20B, CGAS, TBC1D1, NUF2, ECSCR, NRARP, TRMT2B, FOLR3, ABCC9, TGFBR3, CACHD1, RSAD2, SLC6A11, HSPB7, ECM2, KIAA0232, CAVIN1, JPH4, CKLF, RASSF5, PDE10A, FGFR2, TXK, KIF20B, SAMD1, POLQ, HSPB2, RAD54B, SERTM1, HJURP, MAN2C1, TMC4, ADAMDEC1, MAGI1, SYCE2, RFLNB, SNTB2, NFIX, DCUN1D4, TRIM26, PLCH2, AP1S2, GSTA2, BMPR1A, PEX39, PPP2CB, STAT5B, ZNF829, EDARADD, DLGAP5, RNASE4, SPAG5, ADGRL4, USP47, FOXP3, PDE2A, ADCY6, SATB1, HID1, MCF2L, MRGPRF, CTSD, GASK1A, PRR11, MT1H, ZFAND5, LYN, COPS8, CCNA2, PLEKHA5, GALNT17, PJA2, SSC5D, GLIPR1, RNF19A, SVEP1, TSLIG2, LRP12, ATP8B2, CNN3, FHIP2A, MPPED2, KLF6, SHC2, SMC2, WDR53, IL22RA2, CD300LG, PNPLA3, AFF3, NLRC4, RAB30, EPS15, CSRNP1, ESYT2, RASSF4, ZBTB20, AP1S1, PALM, ADAM32, EMILIN2, C2orf68, MOK, KCNMA1, ARID5B, GHR, LARP6, ATP1A1, CASP7, BAG2, LDOC1, C1orf159, RETREG2, TLE2, IL2RB, DPH3, SLC1A5, EFR3B, CEP152, FLI1, GPR160, H3C10, LIFR, DHTKD1, BPNT1, ARHGAP42, MATN2, ZBTB44, AQP1, RIBC2, SH2D3C, ZIM2, OAT, CORO1C, TCEAL7, MPDZ, TARP, MAP3K20, C2, VAT1, ZNF706, AMOT, REXO2, SRSF5, DDR2, CRTC1, PTN, DTX1, ODAD1, CES1, ZSCAN18, H2BC15, ZNF501, SMDT1, FPR3, H2BC5, MBIP, CPED1, CKS1B, ACVR1C, ABLIM3, CCND2, CYP27B1, VPS13C, AGPAT2, MAP3K9, COL6A2, CCL18, S100A3, AIF1, HOOK3, CXCR6, ATP2A1, SPSB1, ATAD2, RAD51AP1, GNA12, PCDHB4, AK2, EFCAB11, CAV1, CENPM, HPGD, RPS6KA2, IKBKE, NME5, CCDC159, CDC14B, TLR2, ZNF483, KIF18A, MLLT3, ACSS3, EVI2B, MGP, GNB5, PRKD1, GIPC2, MT1M, USP43, POGLUT3, TNNT1, PCDHA11, ITSN1, ASPN, TMEM132A, GRB2, IL33, SPTAN1, PYGM, TBX6, MMS22L, PRDM2, DGKG, NR3C2, C1QTNF7, CRY2, PER2, FLAD1, SHISAL1, MARF1, GARRE1, PCMTD2, CFB, PLG, MTA3, P3H3, RBL1, SAMD9L, NTN4, GSTP1, DEK, CBR1, CACNA1C, IFT140, SLC27A1, MTMR9, CDKN2A, ENG, PPIL4, PCDHB16, GEN1, ZNF296, PLK1, CYBA, FGD3, MTF2, BCL2, FTO, ZFP36L1, MAGI2, ACY1, IRS2, PPP1CB, CYB5R2, DENND2A, HIPK1, TFPI, IRX5, FGFR1, PCDHB15, CENPK, NPHP3, NRP2, CALHM6, H3C11, ASPM, INPP5A, TSPAN2, SLCO2A1, DIPK2B, CCDC85C, TRAF2, HLA-DMA, ZFPM2, G3BP1, AVPR1A, ISG20L2, CENPL, APOL4, ASB1, PCBD2, NTF4, BROX, LRRC2, MAN1A1, NPTXR, PSMD14, ECE1, C1QTNF5, MYL5, IRAG1, BCL11A, RPRM, MYO1F, RYR2, PRUNE2, MTHFD1, ISLR2, H3C12, ARHGEF39, PAQR4, CNKSR3, LRRC45, FBXL7, CUL5, PHEX, LTBP1, ADCY4, TFAP2A, IQGAP3, DPYSL3, MAGEH1, TMEM184B, H4C13, ZNF423, H3C6, RAB11FIP5, COL1A2, MACROD2, SOX6, CPD, TMOD1, SOD3, IFI30, ZNF705G, SEMA4B, SLC9A9, UBASH3A, GABRE, PABPC5, FNIP2, TMBIM4, WDR86, MRAS, RABIF, CDH13, KIF2C, TGFBR2, TTC3, NPY1R, OLFML1, RDH10, PLSCR4, CELSR1, SYT11, LYRM9, FLT1, PIDD1, IKZF1, MORN4, THBS1, RCCD1, HAVCR2, SPC25, TRIM11, GULP1, CTTNBP2, IPPK, MICU3, GSTM2, TRIM2, LYVE1, TUBE1, MTERF1, RBPMS, SETBP1, SMC1B, ALDOA, REV3L, ACAT1, ADSS1, SP5, NRN1, CACNA2D1, GNB3, PURG, NACAD, ASF1B, TCP11L2, H4C4, TUT7, HDAC9, PRLR, VSTM4, CENPV, FIBIN, APBB1IP, TSPAN9, PIP5K1C, DOCK4, DCLK1, PCM1, ZCCHC18, LIN7A, PDIK1L, MEF2C, LMCD1, SYNPO2, CCN1, NMI, ARL1, PNRC1, TNFSF13B, PAMR1, AQP9, PTEN, APOD, JAM2, WDR62, DORIP1, MYO19, H2BC9, PRX, DCN, LSM11, PDXK, CTSG, LATS2, HMCN2, HS6ST3, EPHA3, SYNM, AEBP1, MKI67, FEN1, PCDHB6, KIR3DL2, CD300A, EMCN, THRA, PCDHGB6, IL2RA, THBS4, RNF180, SALL1, NPR2, IGFBP5, DEPDC1B, ANKRD46, BCL6B, PRELP, DPY19L2, ITPKB, MRPL19, TLCD5, LAMB2, CENPF, FES, TACC3, CSRNP3, PDGFRL, C1QC, OAS2, ZNF248, ULK2, PGCKA1, GNA14, DOK3, PRIM1, NAP1L5, ANKRD9, PSMB2, SMG7, NRIP2, CLIP3, PHACTR1, CDC14A, TIMP2, CDKL1, MAGED2, LAPTM4A, RPS6KA1, HGF, CKAP2, MACF1, H2AC13, TBCEL, GPRASP1, DENND1C, GASK1B, CORO1A, SLITRK3, HS2ST1, TROAP, LARGE1, RRM2, SPI1, DQX1, MRPL22, SKIL, KIF1B, CCL5, SLC16A2, H2AC7, IGFBP4, CD93, LEFTY2, NXPH3, PLCL1, LDB2, HLA-DQB2, PCBP3, LAMA4, RGS22, C17orf107, LCK, CENPH, MXRA7, SHANK3, ANLN, NFE2L3, NYNRIN, RCC2, MTURN, JPH2, COL6A1, CDC20, ID4, SLF1, CCDC88C, PLPP7, ANKRD37, E2F7, CCNB1, TREM2, ZNF32, GADD45G, CAMK2A, ADPRS, PDZRN3, SHTN1, BUB1B, DIP2C, USP53, CABCOCO1, PALLD, CNRIP1, CREB3L2, BORCS7, KAT6B, VEGFC, THEM6, TCEAL5, DGKD, ARID5A, ADAR, FERMT2, PIGX, CEP85L, ZNF521, BMERB1, MYOCD, NUDT6, CLIC4, CASP1, MS4A2, MYZAP, PAK6, S1PR1, ATP5MC1, CDKN1B, CASKIN2, COX5A, TK1, SLMAP, PROS1, CHAF1A, TMTC1, MEOX2, RPL15, TCP11L1, AOX1, BLM, KANK1, FADS6, PLCB4, SYTL2, TGFB1I1, CYTH3, LAT2, ZNF660, ARHGAP4, L2HGDH, DIAPH3, ACTL6A, EIF3L, CALD1, GPD1L, ZNF568, ZDHHC17, APOBR, HIC1, ARHGAP11A, GPR174, HLF, IFT46, DUSP7, CUX1, RAB11FIP3, ZBTB46, RNF11, PDCD10, VGLL3, ESCO2, PTPRCAP, FILIP1L, DNAJC9, CPXM2, FAM111B, FAM171B, ZNF627, CHRDL1, ARHGEF15, CCDC178, ZCCHC24, CNTN1, KANK2, ZNF559, ME3, CLIC1, ZDHHC12, WWTR1, TOP2A, ANGPTL1, MGARP, CDH23, SLC2A4, ABCA8, NFIL3, MCM7, AKTIP, PODXL2, GAB2, PPP1R12B, HAND2, EFHD1, SGO2, SERPINF1, GABBR1, ZNF529, SELPLG, MRPL47, RAB3IP, RPS6KA4, SFRP1, PCDHB10, ORC1, FAM229B, TMEM201, PPP1R3B, UHMK1, TTC12, FOXO1, VAV3, LCP2, LONRF2, PDZD8, PLCE1, ATP2B4, SBSPON, EMX2, ZNF114, EMP2, TSTD2, KNOP1, SIPA1L3, MITF, STXBP1, PLXDC1, RPGR, ZBTB47, EXO1, PDS5B, HABP4, PNPLA7, SAXO4, TSC22D1, SSTR1, METTL24, TCF12, PKDCC, EFHC2, SF3B4, SPESP1, IFIH1, STAT1, MUC1, SNX19, GABARAPL1, CCDC80, ZFHX3, BCL2L10, HOXC11, ZFYVE21, CCDC92, LILRA2, TOPBP1, ABCA6, ANK2, HELZ2, GRB10, NUDT10, GINS2, TCEAL2, RACGAP1, IRX4, SNTG2, ANKRD49, IL2RG, CYBRD1, F2R, CALCRL, FLCN, DLC1, ALOX5, RGS2, RSPO3, CDCP1, SWAP70, PARVA, CLASP2, FAM204A, ZEB2, VEZF1, MTSS1, FCGR3A, AR, C1S, ADAMTSL1, EIF4G1, IGF2, PLEK, DBF4, PLXND1, SNED1, H3C2, BICDL1, ZEB1, STARD7, HDAC4, PHF10, COL14A1, THSD7A, CDC45, H2BC13, KIF4A, MYO7A, ADH5, PRC1, ADA2, HMMR, SLC27A2, CDR2, RPS4X, ATN1, MX1, CDK14, PASK, SLC43A2, H2AC12, CYP24A1, SARAF, PRDM15, MYC, GLRB, SOCS2, DIDO1, ASPA, NPAS4, CLSTN2, ANKRD29, BIRC5, SESTD1, PITPNM2, CLEC3B, TMEM47, LHFPL6, SOX15, SLC35F3, TMEM45A, PLA2R1, RNASE2, TMPO, SERINC2, OLFML2A, MAN1C1, XRCC3, FBXO5, SORBS2, GRIA2, CCR8, AKT3, CENPI, NIF3L1, MCTP2, TSPAN31, RUNX3, TJP3, TCF21, SLC24A3, TMEM108, BKGD, ST8SIA1, MTFR2, MKRN2OS, ISLR, DIPK1A, MYOZ1, TUBA1C, MICAL1, SCIMP, HMSD, PLVAP, APBB2, GEM, LZTS3, UBE2B, TRPV4, SOX5, ITGB1BP2, ZNF385D, KIRREL1, PRICKLE2, SEMA3F, EHHADH, NPL, PTPN22, FOXO4, PEAR1, CCDC121, FCN1, FERMT1, PSD3, RASL11A, MCM4, SPDL1, ITGB3, ITPR1, CACNB2, MAP6D1, RFTN2, FHL5, NEXN, OLFML3, RNF216, HAUS8, CA9, DNAJC12, EFNB1, NPHP1, UBL4A, COL5A2, BEX1, TTC28, PLEKHG4, ZNF704, SCN1B, AXIN2, PTGER2, ACOX2, PIP4K2A, STON1-GTF2A1L, CD37, DNMT1, RNF38, RMI1, ITGA10, ZC3HAV1, ATXN1, KCNS1, KIF22, MTMR1, KMT2A, MAML2, BIN2, PRKN, PDE1B, ZBTB4, SENP6, CD53, TFAP4, HSD3B7, CASD1, CWF19L2, SLX4IP, CIP2A, CNOT4, CEP295NL, HSPB1, SOX17, E2F8, TNF, ATAD3B, TCEAL4, NHSL2, FUOM, GALNT16, IRF9, LY75, SERPINA1, MAN1A2, MCOLN3, PIWIL4, ADAM33, CNN1, ARMCX4, NFYB, OPTN, ZBTB10, MESP2, ARC, CCRL2, MAD2L1, MED18, CTNNAL1, IQCJ-SCHIP1, PARPBP, PROM2, FUNDC2, RTP4, TMEM273, IRF5, RAPGEF4, KLHL3, BLTP1, RASL12, CHTF18, CD200, H2BC12, CRISPLD2, CXCL11, RASEF, C6orf120, ITGAX, EPB41L5, PYGO1, H4C12, SCARF2, ERI2, RHOQ, FBXL22, ARHGEF40, LCP1, SUV39H1, NIPSNAP1, ST6GALNAC2, TCF7L2, CYBB, GREB1, MECP2, H3C15, PNPLA4, SEMA4D, EFNB3, ANKRD16, IGF1, PCDHB12, SMAD4, PIK3AP1, SMOC2, TONSL, BMP4, SYCP2, NT5DC3, UTS2, KLHL13, SOCS5, H3C7, H2AC8, SNX1, EN1, ZNF426, SDC4, PWWP3B, ARHGEF12, ZNF70, VAV1, TMEM61, ENO1, ADPRM, RIPOR2, H2AC15, CENPP, FANCB, H2AC16, SPAG9, CXCL12, RPL13, TOP6BL, GRAMD1C, RAMP1, DOCK2, JMY, AMPH, ARL6IP5, BMPR2, PSMC3IP, LAX1, CTSW, LIMD2, ADGRD1, MEGF8, PLK4, ETV7, CCDC90B, SECISBP2L, MVB12B, PRKAR2B, BMP6, COMMD4, TMEM170B, AMOTL1, PDCD6IP, RAPGEF2, H2AC25, TSPAN18, ASCL2, COL21A1, LGMN, METTL2A, PDE4DIP, ZNF880, CDK1, STX2, SIRT1, ZNF34, GABRQ, AKAP13, PARP14, TNFSF14, PTH1R, SSPN, RRAGB, EFCC1, PDK4, FGF13, MGME1, H2AC4, TBX3, BBS1, KNTC1, SAMD4A, H2BC14, JAKMIP3, TNFRSF25, STRIP2, CD302, CAV3, ARID3C, NPR3, MAP1B, PARD3B, NEK2, MALRD1, FZD4, SPEG, UBR1, SUSD5, FARP2, SIGLEC12, TDRKH, CBX7, BOC, CFAP69, TMEM43, DUS1L, CRTC3, TRIM59, CDT1, HLA-DQB1, SPART, MECOM, SPTBN1, PRF1, FRMD3, GINS3, MCM3, H4C15, ATM, GPM6B, H6PD, CCDC150, PLPP2, BCL11B, STARD13, MYCT1, DTL, CES3, NRXN1, ZNF285, CD8B, BTBD19, CKS2, PCDHGA3, SIGLEC9, CACYBP, VAPA, ZNF516, RMI2, TLR7, SV2A, EVI5, ST6GALNAC3, IFI44L, EIF2AK2, UTRN, ALDH1A2, FAM168B, PALM2AKAP2, TMEM41A, ZNF135, JCAD, HROB, PID1, RAB3IL1, GPR68, ZC3H12D, PRRC2C, MMP16, H1-2, DUOXA2, OAS1, CXCL10, ZSCAN26, CASP10, LAMA2, YWHAZ, ZNF415, FAM110C, SGCE, RTKN2, RAD9A, CSRP1, FAT2, TTI1, SGO1, LDB3, GMNN, HNRNPA0, MAP1LC3B, PURA, LAYN, PDZRN4, SGCD, NUDT9, TAMALIN, PHC1, RPS3A, PCDH11Y, RGPD5, LDLRAP1, ALDH1A1, PHYHIP, FOXH1, EPC2, RFC4, SLC66A3, DDX11, CAVIN3, CADM1, RAB27B, DNAJC27, CCDC18, ZNF367, FAM43B, HK3, NR2F1, CCDC8, CYP4F11, TSPYL5, BUB1, CD86, EEF1A1, ITGAE, PCNA, H2AC11, ZNF502, EPS8, FAM162B, ID1, RTL6, PRPH2, MEAK7, SKP2, COX7A1, CHST7, PRRT2, KCTD12, PDE1A, RCAN2, BCO2, TLN1, STEAP3, NPDC1, MFGE8, PLEKHA7, ALYREF, TM4SF18, LIX1L, GJA1, FAT4, DLGAP4, MILR1, NRBP2, TRPM6, TACC1, TEF, POLE, ERRFI1, TEAD2, BACH2, ESR1, PTCHD1, TMEM192, LYPLA2, LPP, KCND3, ARLN, RPL22, RNF150, SIDT2, PPP1R12C, NXPH4, TAF1A, CD84, PKD1, CAVIN2, RPS23, FKBP7, KIFC1, SCHIP1, KIT, SNX21, ACTG2, CHAF1B, ACTBL2, PCDHGA9, GPRC5B, CCNE2, ACKR1, ATAD5, TMEM18, DIXDC1, PPIH, RAD54L, NEBL, CYP1B1, PDGFD, SH3BP5, SPIN1, EMP3, ZNF853, MRPS18A, FANCI, SLC5A4, IGIP, MGAT3, SNX9, PCDHGB7, PGM5, PCDHGA5, CCDC9B, ARHGAP9, CD7, RECK, KPNA7, HCFC2, SCARA3, WASF3, RAB32, WBP1L, H3C4, CCNB2, ANG, FLT4, C1orf74, H2BC26, TLR4, ANO2, KLRC1, CBLN3, PAFAH1B1, M1AP, NOVA2, KIR2DS2, NUMBL, PSIP1, RNF2, ARHGAP31, LRP1, HMGB3, CDC42EP3, HYI, PDE3A, BDH2, MPRIP, CHRNB4, DDX60, NMB, SIT1, DLL1, EIF3E, HDX, SASS6, MXI1, TNFSF4, SPRED2, PTPRG, ITGA7, ZNF608, MSRB3, BRMS1, PDE5A, MXRA8, FRMD6, GUCY1A2, BPI, LMTK3, MAMLD1, KLHDC1, HTRA1, SMC4, S1PR5, TRPC1, TRNAU1AP, INMT, NUP155, NR2F6, TNXB, SYT17, CDC42BPA, H2AC21, ABCC3, PHLDB1, FANCD2, SH3BGRL2, H2AC19, CYTH4, GIMAP8, TMEM64, PCDH18, ST3GAL2, HAS1, ECT2, PREX2, GLI2, NLGN4X, NAP1L4, PTPN6, FLNC, CCNF, TMEM8B, FGD5, DUSP3, MTBP, GRB7, PTPRF, CCDC134, H1-4, CNNM4, PODN, GRAMD1A, RASSF8, DYNC2H1, SMARCE1, PLAAT3, ABL1, CDC42SE1, PTGFR, STXBP5L, ICA1L, HMGB2, PCDH11X, TRDMT1, RAC3, ZNF280D, FBLN5, NUAK1, MX2, ANKS1B, ANKEF1, GTSE1, TNS2, MYO15B, OPCML, ZFTRAF1, MEF2D, GRM7, RNF144A, RIPOR3, FZD7, WFS1, KRTCAP3, CST2, GAS6, ZMIZ1, HNRNPH3, SPC24, HIPK3, H4C6, CDC6, NLGN2, SLIT3, ITM2A, OGN, H2AC6, FSTL1, OPHN1, RIN1, TPH2, CYRIA, MOAP1, SENP5, SYNC, OASL, CDK2, SOX7, TMEM248, CSNK1G1, STBD1, PLXNA4, CDC7, PECAM1, TSHZ3, PTAFR, KCNJ8, LRRFIP1, PTPRB, DUOX2, DONSON, TCEAL6, TRAIP, POLE2, TM7SF3, MEOX1, RGS14, ZNF891, KLF9, LRRN4CL, HEYL, SLC39A10, GINS4, ZWILCH, KIF15, PLEKHH1, MYORG, APH1B, NADSYN1, YPEL2, HM13, CAPZB, WDR91, EIF4B, HOXA2, PARP9, LPAR2, MTCL3, CAB39L, ZNF250, NFIB, HNMT, PTTG1, SLFN13, C1QB, TEDC2, SPARC, WDFY3, ARHGEF17, ELN, PLA2G7, OAZ3, CNBP, SIGLEC8, ARMCX1, CUX2, SMTN, H2AC14, DOK2, TNFAIP8, NVL, STIL, FOXA1, TMEM255B, MMRN2, ADGRG1, CCDC34, CXCL9, UNC119B, TEDC1, SREBF1, MAP1A, CAST, BORA, ANKRD18A, PBX1, NRXN2, NHSL3, KIF20A, CYS1, GOLM2, FIRRM, KDF1, OPA1, RAB11FIP2, THBS2, MXD4, NUDT1, WDR19, IRAK1BP1, DSEL
Column: JCLA-36-e24322-s001.txt--GeneSymbol
Caption: than or equal to 2.0, and p < 0.05. (Please refer to file in **[Link]**)  Supplementary Material  Click here for additional data file

Genes (660): NTN4, SNCAIP, CAVIN1, UNKL, ZC3H12B, GUCY1A1, CDC42EP3, MYO19, ZNF208, MYL9, SH3YL1, ITGA11, PEG3, ANKDD1A, RAP1A, LDB2, JCAD, FANCB, DTNB, ACOT1, LINS1, CTBP2, LDLRAD4, NCAM1, MFGE8, AFF1, SUMF1, C1QC, RAB11FIP2, ABCG2, TOP2A, KMT2A, CHRD, NUDT9, MAN1A2, FAM234A, SORBS2, FILIP1L, SIDT2, ASB1, PRX, ABCA8, PPIG, NFATC4, SECISBP2L, MPHOSPH9, RBPMS, ARHGEF25, GASK1B, CDCA2, KIF11, DHFR, DNAJB11, ITGA5, ZNF471, ANKRD18A, OBSL1, PDGFC, SGO2, EPB41L2, AUTS2, CPED1, SLC37A3, MAP1LC3B, TTC28, CDC25C, BDH2, PROM2, NUF2, AMOT, NDUFS1, MAGED2, DSN1, CCDC138, PPP2CB, METTL13, SDCBP2, PRR11, PNMA2, KNL1, IGFBP7, CCNG2, NUP62, NDRG2, ITGAE, NUP205, ZNF248, RCAN2, BROX, EFEMP2, RAD54L, TSPOAP1, MED13L, ABLIM3, ZEB2, CCN1, RAD51, SEMA4B, TTC12, ATL3, DCLRE1C, CTSO, CATSPERE, ZNF704, SLAMF7, TSGA10, MMP3, PRPF8, CCDC82, SYCP2, C22orf39, FOXO3, DENND2B, SOBP, TFAP2A, CLSTN2, TCEAL2, PXN, TK2, SAA2, USP53, SFMBT1, CKAP2, CXCR2, MYCT1, TMEM106C, CYGB, SYCE2, SLC2A14, ALDH1A2, CHD7, PHYH, KIF20B, RHOQ, ZFYVE9, MEF2C, DBF4, PPT2, BRCA2, MTERF4, OAT, PARVA, GSDMC, SPTBN2, RHOH, FOXD1, FGFR1, HNRNPF, NTRK3, MACF1, LILRB1, TNS2, DBR1, ANKEF1, TMEM8B, MATN2, CSRNP3, ARHGAP11A, DDX11, BAG2, PCBP3, ERAP2, ADCYAP1R1, SDC2, LTBP1, CDH13, CD180, SAPCD2, BUB1B, NXPE3, PURG, PDK1, SH3D19, GABRE, TMPO, ADRA1A, GPRASP2, RFC2, GAS2L3, BRIP1, MST1R, PDGFRB, CD6, PDE3A, EIF4A2, ZBP1, NCAPD2, TBX3, CDC42BPG, DIXDC1, NOSTRIN, STON1-GTF2A1L, CALHM2, SLC25A40, ARHGEF17, DMD, ATAD2, SEMA6A, TUBE1, CPQ, NOS3, CDKN2A, MED28, DNAJC27, LILRB4, SPTBN1, SFRP1, PTPRS, ARID3B, ANKRD16, INSR, TCEAL7, CADM1, TACC1, VEZF1, RCC2, GSTM5, CNTNAP1, SLC25A27, SMTN, HIPK3, COL14A1, TH, BICDL1, FAM204A, GRIA2, RTKN, RPL9, UBE2H, PDCD10, ENTPD5, EMCN, DDIAS, FLNB, KNTC1, MAPK10, TMEM50B, CNP, CD274, CSDE1, SORBS1, RPS6KA6, UNC93B1, NDE1, PDCD5, TPCN2, PDE1A, PPM1K, MAPRE2, ITSN1, SLC16A9, SLC2A10, RNF32, DNMT3A, DCLK2, ATP13A3, THRA, NLGN4X, BRWD3, PLXND1, CLDN23, ASPM, PDGFRA, RBM47, TPTE2, C1S, CREB3L2, ANKRD18B, KLHL3, TGFBR3, ANKS1B, POLR3B, PROSER1, CNNM4, WIPI1, BAGE, BAZ1A, ANLN, LRRK2, RMI2, LHFPL6, CDK1, COL6A1, CD79B, NLRC5, ZC4H2, CKAP2L, ADAMDEC1, LRP1, ZNF385D, REV3L, SGCD, DENND2A, CACNA2D1, PARM1, LRRIQ1, ZFP28, RAB11A, PMP22, BKGD, FANCA, RILPL2, SMC4, EPHA4, ZNF652, CDKL1, PHC1, TMEM132A, TOR1AIP2, NR2F1, KAT6B, FSTL4, RPS3A, FSTL1, PRSS16, RRP12, PREX2, CNKSR1, TMEM39A, FNIP2, CAMLG, SPAG9, IRS2, ADGRL3, TMEM255B, TJP1, CLSTN1, MYO15B, TCF4, LMBR1L, PALM2AKAP2, FERMT2, FYN, PIK3AP1, ICA1L, CRTC3, TAGLN, CLSPN, LGMN, LYRM1, CEP85L, NEK7, GZMH, ADGRG5, INCENP, KIF18B, BOLA2B, SFMBT2, LRIG2, RPS25, SMAD4, CERK, EEF1A1, TMOD2, ZNF202, PLA2G4C, ZNF101, ATR, PAX2, KRABD1, POMZP3, FASTKD1, PIP5K1C, CDK5, PEAK1, DEPDC1, PARD3B, ARHGAP4, MEIS3, KIAA1143, GALNT16, TTF2, KIAA0232, ZNF333, MAP7D3, MYO9A, DOK2, ZSCAN30, MAN1A1, CCSAP, ILK, RPGR, RALGAPA1, PITPNC1, FBLN5, IKBKE, FGF2, EYA2, CDKN3, ADCY5, FAM149A, DSTN, PRKG1, FGFR2, GOLM2, IFT80, ACBD7, FYRD1, BEX1, NOP58, CALCRL, COL6A2, BHMT2, SLC22A3, FAT1, RGS7BP, HOMER2, AXL, TCF12, THSD7A, ZBTB20, COL9A1, PTPN22, PLK4, REEP1, RSPO3, MYOCD, WDR91, ST6GALNAC6, CLIP3, DNAAF9, UBR1, RUNX1T1, MAOB, NR2F2, RORA, NCSTN, KIF1C, NXPH4, CKS2, AKAP13, SRXN1, SERPINB4, CLCA2, RACGAP1, MIX23, TRAF4, PDZD8, POLA2, ZNF514, FAM8A1, BLTP1, PICALM, DHRS12, TBC1D2, RBMS2, SIGLEC6, RHOU, STAT1, CUX1, FXYD6-FXYD2, LSG1, ZBTB7C, IL34, ZRANB1, HLCS, PPM1A, TXNIP, ACTR3, PTPRF, PDE10A, SEL1L3, RGS2, NDC1, ZC3H7B, PRDM5, TTLL7, KHDC4, PDCD2, CACNA1C, PTPRB, RSAD2, SLC25A13, CCNE2, PYCR3, ITGA1, GABARAPL1, ZDHHC17, OSR2, AKAP6, EDNRB, MICU3, ELN, FLCN, MAP6, DCUN1D4, PHF21A, FXR2, DOK6, SMIM10, JMY, CALD1, RSKR, SPON2, ZIK1, NET1, ZNF727, KLHL35, TRAF3IP3, NFASC, ENG, PASK, DCAF16, TM7SF3, CHRDL2, POMGNT1, PAWR, HES1, EHHADH, CXCL6, DLC1, QTRT2, BACH2, TMTC1, TIFA, CASKIN2, CCDC149, PRSS22, HAUS6, ABCA6, ADAMTS1, NCKAP1L, FCGRT, ZNF287, SLC2A9, RASSF8, ELP6, SNX19, BIRC5, LGALS9B, CTIF, GARNL3, EIF3E, C12orf56, SAMD9L, SLC17A6, TOPBP1, MRPL47, SLCO2A1, PLEKHA7, FANCD2, TCEAL1, USP22, FHL1, DTL, DST, NMI, ACTN1, DIPK2B, CXCL12, STAT5B, NECTIN3, HELQ, LILRA6, TMSB4X, EID2B, SF3B4, MAP2, GLT8D1, NFE2L3, HCFC2, TMEM245, HNRNPDL, NADK, TTLL3, ACTL6A, CD82, UBE2T, PKDCC, BAG1, CDC20, MFN1, NCAPH2, KBTBD3, LTBP4, GOLGA2, POU6F1, PFKFB4, EVI5, C18orf54, IL33R, MYLK, MGME1, MTRF1, TRO, ABRAXAS1, PLPP1, PTPN6, MSRB3, RAPGEF2, HELLS, PLA2G10, DNAJB4, ABCA7, PBX1, GRK5, NIPAL3, AURKA, DNA2, CTNNAL1, ZNF860, SLIT2, SLC25A4, LTBP3, TNS1, TXNDC15, DELE1, IL6ST, KATNAL1, ANGPT1, RPL34, MYH11, UTS2B, HMGN1, ARHGEF40, CYP27B1, ECSCR, COL1A2, PDXK, RASSF4, JMJD1C, ZC3H13, BUB3, EVC, NFIX, RASA4B, HMGB3, ENAH, SH3BGRL2, TACC3, TSC22D1, NEK2, CDK17, MRGPRF, PDLIM5, MMACHC, FGF7, NFATC1, PLA2R1, FNDC3A, ANTXR1, AMOTL1, H3-3A, IPMK, H6PD, RARG, ERBB3, SYTL2, KANK1, APOC1, THBS1, LMO7, CENPW, CHN1, RBL1, AOC3, IRF9, TCF21, MTG1, GPRASP1
Column: JCLA-36-e24322-s002.txt--GeneSymbol
Caption: than or equal to 2.0, and p < 0.05. (Please refer to file in **[Link]**)  Supplementary Material  Click here for additional data file

Genes (108): CLSPN, CDK1, TIE1, STON1-GTF2A1L, PCDHB7, H4C4, GSTM2, ZNF583, LONRF2, STON1, MMP3, CCNE2, ARHGAP6, SEMA6A, GINS1, ASPM, CYP1B1, PER1, PCDHB4, H2AC7, OAZ3, H1-3, SHMT2, DMD, GSTM1, TRIP13, RAD51, TTK, VAMP2, PCDHB6, SECISBP2, SYNPO2, CLDN6, BNC2, BIRC5, NXPH4, RSPO3, HSD17B11, ADCYAP1R1, H4C7, PCDHB16, ALDH1A2, ZNF471, KGD4, ABCA8, KCNN3, ABCG2, LEFTY2, LRP1, JAM2, NDE1, BRIP1, TOP2A, ADAMDEC1, ZFP28, CDKN2A, PCDHA11, MYLK, PCDHB5, PSENEN, CCNB1, FGFR1, SYNGR2, ROR1, NPDC1, MICU3, RERG, PURG, KLHDC7B, CHRDL2, RCAN2, H3C7, CENPH, ANKS1B, ZNF676, ACOX2, PCYT1A, H3C8, SIDT2, SYCP2, CDC25C, CKS2, CXCL12, CDC50A, RBL2, SNRPN, GPR141, CDCA2, ESPL1, NEK2, PPP1R12B, U2AF1L4, GREB1, PRUNE2, MYOCD, PRLR, SPEG, TGFBR3, TCEAL2, CYP27B1, CDC20, KNL1, RAMP2, H3C4, EXO1, DTL, ZNF470, SORBS2
Column: JCLA-36-e24322-s003.xls-cis_stat_result-mrna
Caption: distance. The Xls format file named “cis of 96 DELs” is uploaded in the **Supplementary Materials**  Supplementary Material  Click here for additional data file

Paper: PMC8993607
